Gene lists read by software from the paper's tables and supplementary files (Rummagene). Names were converted to human gene symbols, whatever the organism studied; row order is not kept.

Genes (340): DDX24, REDIC1, DHX40, RAD1, WDSUB1, DOCK7, S100PBP, LRRK1, RGPD4, PELI2, MORN2, SCRN3, DNAI3, TENT5D, CKS2, HCCS, FXR2, EPS15, CPEB2, DNM1L, NCBP1, IFT46, ELL2, DDX4, FAM169A, PLEKHA3, MRPS18C, GLMN, EIF2S1, SAMD8, PIK3CG, AUNIP, ATP6V1D, SERINC3, RALBP1, YIPF4, RBBP8, SAP30, TDRD9, CDC42SE2, PDIA3, MCM6, PIGV, PSMA8, SENP3, UBLCP1, RSBN1L, IMPA1, C9orf40, RGPD8, SFR1, SYPL1, VRK1, ZBTB18, PON3, TESK2, OOEP, COG6, BSCL2, CETN2, OAT, TRMT1L, DHX29, TAF5L, YBX2, PPA1, SLC25A15, AFTPH, MEIOC, LAMTOR3, RGPD5, SCAF11, PACRGL, KHDRBS3, WDR44, SNAPC1, NCOA7, RPF1, CALCOCO2, MTCP1, NAA11, RFC3, PHLPP2, TP53INP1, TEX15, ZNF57, SEC23IP, TRAPPC6B, MLF1, ME2, NUP62CL, CSE1L, EAF2, ZNF182, TMEM31, SNW1, PSMD6, CMC4, RPA4, NHLH1, NXT2, RUNDC3B, CCDC88A, MALT1, AURKC, DDHD1, TARS3, WNK1, DCAF6, MORC1, OSER1, GLE1, STAU1, TMF1, C11orf58, KLHL2, EFHC2, STAM2, SNRNP40, SPCS1, TUBGCP3, DLX6, MTMR6, GCNA, TASOR, GABARAPL2, PDZD8, ATRN, UTP4, FBXW7, RRAGB, THAP10, MFF, SNRNP27, ATXN3, MAGT1, SYNJ1, ABCB7, TBPL1, AK5, RICTOR, MTX2, PDCD4, C14orf39, FBXO3, RPS6KA5, MAP1LC3B, PHF8, FBXL17, FNIP1, RAB3IP, TRMT10A, SOX30, CCT2, XK, USP15, KIFAP3, PSMD10, FAM9B, CNOT9, ATAD2, DPEP3, C9orf43, CCNH, RB1CC1, STRBP, UGT8, RAD17, SPAST, WBP4, LACTB2, KNTC1, RGPD3, GCLM, RNFT1, HPRT1, CAND1, HENMT1, DNAJB6, ACER3, NUDT21, NDUFB6, SMC4, BCAP29, GFPT1, CIPC, RGPD6, TSACC, KCTD9, OSBPL8, TMEM9B, AKTIP, FOXR1, CENPU, VPS13D, LSM1, NEDD1, WDR47, PPP6R3, RRP15, CDC37L1, PPP3CB, PIGP, OARD1, BTG3, GOLGA7, ERLEC1, RORA, PHTF1, HDGFL3, YPEL5, DGAT2, CREBL2, GCH1, EIF5, VAMP7, SHOC2, DDHD2, HOXA3, CCT6B, TSPYL6, DDX25, NECAB1, SPATA4, NUP98, HERC5, GFI1, NDUFS1, LRRC34, LSM11, HAGH, HSPA4, AZI2, PEX12, RCHY1, GYG1, USO1, LRCH2, CAPRIN2, PIAS2, RMC1, RAPGEF6, TAF4B, PTPDC1, SYNRG, FAM216A, PCGF5, EFCAB7, PTK2, UBA6, NUF2, TMEM116, INSIG1, NME5, MOCS2, PACC1, DNAH3, ALG10B, SATB2, SMC1B, DNAH12, STK31, MBD2, DRG1, ZNF318, REEP5, SGO2, FH, ZNF280B, MSL3, CCSER2, SWT1, TP53TG3, EMC4, SPAG6, ITFG1, SMARCB1, CHEK1, STEAP1, PRKACB, ATP11C, TP53TG3B, CDKN2AIP, ESCO2, SCEL, DUSP16, DONSON, ABHD10, RAB22A, PBX3, FMR1, STAG3, LMTK2, LNPK, BRAF, FKBP1A, DMXL2, SCML2, STRADB, FAM76A, TAF7L, BTBD10, C5orf47, PRADC1, KLHL20, ZFYVE21, ZNF621, NAA35, TRIM37, CEP19, SENP6, IFT81, CETN3, ADSS2, FIRRM, KRIT1, BRWD1, SKP1, TMEM17, DENND2C, TERB1, GTSF1, C11orf65, NAMPT, PAPOLG, EXOSC9, MKKS, NPL, RFESD, PRIM1, GHITM, CLASP2, DCAF4L1, LY6G5C, WDFY3, USP9X, ZCCHC17, MIS18A, TIPIN, ZNF280C
Column: pgen.1006128.s006.xlsx-taf4b_pearson_ovonly_gse15431_t-GeneSymbol
Caption: identified the genes that are most correlated with TAF4B expression during human ovarian development (**S1 Table**)  Ingenuity pathway analysis of TAF4B-correlated genes.Coordinate gene expression profiles of human fetal ovary over gestational time were analyzed with Pearson Correlations and Ingenuity Pathway Analysis. Human TAF4B was found to be most highly correlated with the expression of a network of meiotic regulators.(XLSX)  Click here for additional data file

Paper: PMC4920394
